Paper: PMC5942247
Source: Rummagene, which extracts columns of genes from supplementary tables. Genes are given as human symbols even where the study used another organism, and not in the table's order.

Column: nihms936300.nxml--Closest
Genes (34): TET2 DENND4C MACROD1 NFIA FAF1 IL1RN SERPINA1 WHRN SMAD3 DR1 SPRY3 RGS17 KPNA1 GSTA5 GNMT TRIP11 OPTC SNTB1 FANCB PIGC TRIM5 LAMC1 FCHO2 TGOLN2 NAP1L4 COX16 SH2D4A CALCR OIT3 TMPRSS11E FCGRT VMP1 TIA1 ETV5

Column: nihms936300.nxml--Candidate_Gene_s
Genes (11): ABCA1 PMFBP1 CETP SLC22A3 ADAM10 SCARB1 IRF2BP2 HMGA1 ABCA6 LIPG APOB

Column: nihms936300.nxml--Closest_Gene
Genes (13): CETP SLC22A3 LIPG HMGA1 APOB ADAM10 TECTB PMFBP1 IRF2BP2 ABCA1 ABCA6 SCARB1 KMT5A
